Paper: PMC4380205
Source: Rummagene, which extracts columns of genes from supplementary tables. Genes are given as human symbols even where the study used another organism, and not in the table's order.

Column: ijmm-35-05-1290.nxml--Gene_or_locus
Caption: age, gender, BMI, smoking status, and the prevalence of hypertension, diabetes mellitus and dyslipidemia (**Table VI**)  Association of 13 polymorphisms with CKD analyzed for 5-year longitudinal data with a generalized estimating equationFAM78B3q28ALPK1BTN2A1THBS2PDX1F7LLGL2ILF3CELSR1
Genes (9): ALPK1 BTN2A1 CELSR1 F7 FAM78B ILF3 LLGL2 PDX1 THBS2
